Paper: PMC12612160
Source: Rummagene, which extracts columns of genes from supplementary tables. Genes are given as human symbols even where the study used another organism, and not in the table's order.

Column: 41467_2025_64892_MOESM1_ESM.pdf-2-REAGENT_or_RESOURCE
Genes (6): ALKBH5, FTO, GAPDH, METTL14, METTL16, METTL3
